Paper: PMC6538884
Gene lists read by software from the paper's tables and supplementary files (Rummagene). Names were converted to human gene symbols, whatever the organism studied; row order is not kept.

Column: cmar-11-4757.nxml--Gene_symbol
Caption: four datasets were intersected, and 76 overlapping DEGs (34 upregulated and 42 downregulated genes, **Table S1**)  Overlapping different expressed genes between tumor and non-tumor tissues among four GEO gastric cancer-related datasetGSE13861GIFGKN1ATP4ACST1LIPFKCNE2CPA2TFF2SSTPSCASCGB2A1VSIG1PGCSOSTDC1ANXA10FBP2SFRP4CHGACAPN9GCADH7VSIG2KRT20CA2CLDN1SULF1THBS2TMED6FAPSPP1COL1A1CA9THY1ADH1CHPGDSULT2A1MMP7CTHRC1BGNCLDN3FAM3BCOL10A1MMP3COL1A2RDH12GSTA1COL6A3RARRES1MAP7D2KLK11SLC26A9SCNN1BTIMP1AKR7A3PIK3C2GCXCL1COL3A1OLFML2BCOL5A2COL4A1LTFPLAUTNFRSF11BLIFRDNERSERPINH1IGF2BP3KLK6CDH11ECT2NRG4CDH3PDGFRBSULF2FABP4MYOC
Genes (75): ATP4A NRG4 PLAU CLDN1 SULT2A1 THBS2 COL10A1 SERPINH1 SCGB2A1 PIK3C2G CA9 ADH1C BGN KCNE2 MYOC CHGA FAP CAPN9 DNER LIFR LTF TIMP1 SLC26A9 FAM3B HPGD SCNN1B VSIG1 CPA2 COL6A3 CDH3 MMP7 LIPF GSTA1 CLDN3 COL1A1 MMP3 FABP4 SULF2 IGF2BP3 GC PGC COL4A1 COL5A2 MAP7D2 COL3A1 KLK11 GKN1 KLK6 PDGFRB THY1 SST SPP1 ANXA10 TNFRSF11B OLFML2B RDH12 TMED6 SULF1 KRT20 FBP2 PSCA CXCL1 CDH11 RARRES1 CST1 SOSTDC1 ADH7 AKR7A3 CTHRC1 SFRP4 TFF2 ECT2 CA2 COL1A2 VSIG2
